Paper: PMC12589588
Gene lists read by software from the paper's tables and supplementary files (Rummagene). Names were converted to human gene symbols, whatever the organism studied; row order is not kept.

Column: 41467_2025_65704_MOESM1_ESM.pdf-1-AGER
Genes (68): ACKR1, ACTA2, AGR2, ALDH1A3, APOE, ASCL3, BPIFB1, C1QC, CAPS, CCL21, CD24, CD3D, CD3E, CD52, CD74, CD79A, CD8A, CDC20B, CFD, CLDN5, CST3, DCN, EDNRB, FBLN1, FCN1, FCN3, FKBP11, FN1, GNLY, GRP, GZMB, HDC, HES6, HLA-DPB1, HLA-DQA1, HLA-DRA, HPGD, IGFBP7, JCHAIN, KRT15, KRT5, LYZ, MGP, MUC5AC, MUC5B, MYH11, MYL9, NKG7, NREP, PCSK1N, PLA2G2A, PLVAP, PRR4, RAMP2, RGCC, RGS13, S100A2, S100A4, S100A8, SCGB1A1, SEC11C, SERPINB3, SFTPA1, SFTPB, SLPI, SPRR1B, SPRR3, WFDC2

Column: 41467_2025_65704_MOESM1_ESM.pdf-1-AGER_1
Genes (57): ACKR1, ACTA2, AGR2, ASCL3, BPIFB1, C1QC, CAPS, CCL21, CD24, CD3D, CD3E, CD52, CD74, CD79A, CD8A, CDC20B, CFD, CLDN5, CST3, EDNRB, FBLN1, FCN3, FKBP11, FN1, GNLY, GRP, GZMB, HDC, HES6, HLA-DPB1, HLA-DQA1, HLA-DRA, JCHAIN, KRT15, KRT5, LYZ, MGP, MYH11, MYL9, NKG7, NREP, PCSK1N, PLA2G2A, PRR4, RAMP2, RGCC, RGS13, S100A2, S100A4, S100A8, SEC11C, SERPINB3, SFTPA1, SFTPB, SLPI, SPRR1B, SPRR3

Column: 41467_2025_65704_MOESM1_ESM.pdf-3-Unnamed_0
Genes (7): AGR2, IFI27, MSLN, S100A4, S100P, SAT1, ZFP36

Column: 41467_2025_65704_MOESM3_ESM.xlsx-2_HybISS_Probe_panel-gene
Genes (164): A2M, ACAN, ACKR1, ACTA2, ADIRF, AGER, AGR2, ALDH1A3, ANXA2, APOC1, APOD, APOE, AREG, ASCL3, ATP6V0B, BIK, BMX, BPIFB1, BTG1, C1QA, C1QC, C3, CAPS, CAV1, CCL21, CCL5, CD24, CD3D, CD3E, CD52, CD74, CD79A, CD8A, CD9, CDC20B, CDH2, CFD, CHI3L1, CLC, CLDN5, CLEC9A, CLU, COL1A1, COX4I2, CPA1, CPA3, CST3, CXCL3, CXCR2, DCN, DDIT4, DNAH12, EDNRB, EGR1, EPCAM, FABP5, FBLN1, FCGR3B, FCN1, FCN3, FHOD3, FKBP11, FN1, FXYD1, GADD45B, GAPT, GNLY, GPM6B, GPR183, GPX3, GRID2, GRP, GZMB, HDC, HES6, HLA-DPA1, HLA-DPB1, HLA-DQA1, HLA-DRA, HLA-DRB1, HLA-DRB5, HPGD, HSPB1, IER2, IFI27, IFITM1, IFITM2, IFITM3, IGFBP7, IL32, IL33R, JCHAIN, JUN, KDR, KLF6, KLRD1, KRT15, KRT17, KRT5, LAMC3, LTBP2, LYZ, MCEMP1, MGP, MKI67, MS4A1, MSLN, MT1A, MT2A, MUC5AC, MUC5B, MYH11, MYL9, NKG7, NREP, PBK, PCSK1N, PLA2G2A, PLAC9, PLD5, PLIN2, PLVAP, PRR4, PRSS23, RAMP2, RGCC, RGS13, RHOB, RNASE1, RPS29, S100A11, S100A2, S100A4, S100A8, S100B, S100P, SAT1, SCEL, SCGB1A1, SEC11C, SERPINA1, SERPINB3, SFTPA1, SFTPB, SLC2A1, SLPI, SPRR1A, SPRR1B, SPRR3, SRGN, STEAP4, TAGLN, TCF21, TFF3, TIMP1, TOP2A, TPM2, TPSAB1, TSC22D3, TYROBP, VIM, VSIG2, WFDC2, ZFP36

Column: 41467_2025_65704_MOESM3_ESM.xlsx-2_HybISS_Probe_panel-Probe_name
Genes (163): A2M, ACAN, ACKR1, ACTA2, ADIRF, AGER, AGR2, ALDH1A3, ANXA2, APOC1, APOD, APOE, AREG, ASCL3, ATP6V0B, BIK, BMX, BPIFB1, BTG1, C1QA, C1QC, C3, CAPS, CAV1, CCL21, CCL5, CD24, CD3D, CD3E, CD52, CD74, CD79A, CD8A, CD9, CDC20B, CDH2, CFD, CHI3L1, CLC, CLDN5, CLEC9A, CLU, COL1A1, COX4I2, CPA1, CPA3, CST3, CXCL3, CXCR2, DCN, DDIT4, DNAH12, EDNRB, EGR1, EPCAM, FABP5, FBLN1, FCGR2B, FCN1, FCN3, FHOD3, FKBP11, FN1, FXYD1, GADD45B, GAPT, GNLY, GPM6B, GPR183, GPX3, GRID2, GRP, GZMB, HDC, HES6, HLA-DPA1, HLA-DPB1, HLA-DQA1, HLA-DRA, HLA-DRB1, HLA-DRB5, HPGD, HSPB1, IER2, IFI27, IFITM1, IFITM3, IGFBP7, IL32, IL33R, JCHAIN, JUN, KDR, KLF6, KLRD1, KRT15, KRT17, KRT5, LAMC3, LTBP2, LYZ, MCEMP1, MGP, MKI67, MS4A1, MSLN, MT1A, MT2A, MUC5AC, MUC5B, MYH11, MYL9, NKG7, NREP, PBK, PCSK1N, PLA2G2A, PLAC9, PLD5, PLIN2, PLVAP, PRR4, PRSS23, RAMP2, RGCC, RGS13, RHOB, RNASE1, RPS29, S100A11, S100A2, S100A4, S100A8, S100B, S100P, SAT1, SCEL, SCGB1A1, SEC11C, SERPINA1, SERPINB3, SFTPA1, SFTPB, SLC2A1, SLPI, SPRR1A, SPRR1B, SPRR3, SRGN, STEAP4, TAGLN, TCF21, TFF3, TIMP1, TOP2A, TPM2, TPSAB1, TSC22D3, TYROBP, VIM, VSIG2, WFDC2, ZFP36

Column: 41467_2025_65704_MOESM3_ESM.xlsx-4_SCRINSHOT_Cell_type_markers-gene
Genes (64): ACAN, AGER, ALDH1A3, APOE, AREG, BTG1, CAPS, CCL5, CD52, CD69, CD74, CD9, CDC20B, CENPF, CLDN5, CPA3, CST3, CXCL17, CYB5A, CYP2F1, DCN, FABP4, FBLN1, FCER1G, FHOD3, FOS, HLA-DRA, HPGD, IFI27, IFITM1, IGFBP7, IL7R, KRT15, LCN2, LGALS1, LTF, MGP, MKI67, MSLN, MUC5AC, MUC5B, NAPSA, NREP, PBK, PLD5, RGCC, RGS5, RHOB, RNASE1, RPS29, S100A2, S100A4, S100A9, SCGB1A1, SCGB3A1, SCGB3A2, SPARCL1, SRGN, TAGLN, TFF3, TIMP1, VIM, ZFP36L2, ZG16B

Column: 41467_2025_65704_MOESM3_ESM.xlsx-7_SCRINSHOT_padlock_sequences-gene
Genes (79): ACAN, AGER, ALDH1A3, APOE, AREG, ASCL1, ASCL3, BTG1, CAPS, CCL5, CD52, CD69, CD74, CD9, CDC20B, CENPF, CHGB, CLDN5, CPA3, CRYM, CST3, CXCL17, CYB5A, CYP2F1, DCN, FABP4, FBLN1, FCER1G, FHOD3, FOS, FOXI1, GRP, HES6, HLA-DRA, HPGD, IFI27, IFITM1, IGFBP7, IL13, IL7R, IRAG2, KRT13, KRT15, KRT6A, LCN2, LGALS1, LTF, MGP, MKI67, MSLN, MUC5AC, MUC5B, NAPSA, NREP, PBK, PCSK1N, PLD5, POU2F3, RGCC, RGS13, RGS5, RHOB, RNASE1, RPS29, S100A2, S100A4, S100A9, SCGB1A1, SCGB3A1, SCGB3A2, SERPINB3, SPARCL1, SRGN, TAGLN, TFF3, TIMP1, VIM, ZFP36L2, ZG16B

Column: 41467_2025_65704_MOESM3_ESM.xlsx-8_SCRINSHOT_marker_panels-Cell_Type_panel
Genes (67): ACAN, AGER, ALDH1A3, APOE, AREG, BPIFB1, BTG1, CAPS, CCL5, CD52, CD69, CD74, CD9, CDC20B, CENPF, CLDN5, CPA3, CST3, CXCL17, CYB5A, CYP2F1, DCN, FABP4, FBLN1, FCER1G, FHOD3, FOS, GHRL, GRP, HLA-DRA, HPGD, IFI27, IFITM1, IGFBP7, IL7R, KRT15, LCN2, LGALS1, LTF, MGP, MKI67, MSLN, MUC5AC, MUC5B, NAPSA, NREP, PBK, PLD5, RGCC, RGS5, RHOB, RNASE1, RPS29, S100A2, S100A4, S100A9, SCGB1A1, SCGB3A1, SCGB3A2, SPARCL1, SRGN, TAGLN, TFF3, TIMP1, VIM, ZFP36L2, ZG16B

Column: 41467_2025_65704_MOESM3_ESM.xlsx-8_SCRINSHOT_marker_panels-Rare_cell_panel
Genes (31): ASCL1, ASCL3, CAPS, CDC20B, CFC1, CHGB, CRYM, EPCAM, FOXI1, FOXJ1, GHRL, GRP, HES6, IRAG2, KRT13, KRT15, KRT6A, LCN2, MUC5AC, NREP, PCSK1N, POU2F3, RGS13, S100A9, SCGB1A1, SCGB3A1, SCGB3A2, SOX2, TAGLN, TFF3, VIM

Column: 41467_2025_65704_MOESM3_ESM.xlsx-8_SCRINSHOT_marker_panels-COPD_panel
Genes (46): AGER, APOE, ASCL3, CAPS, CCL5, CD52, CDC20B, CLDN5, COL1A2, CPA3, CYB5A, ETV5, FABP4, FBLN1, FCER1G, FOXJ1, GHRL, HLA-DRA, IGFBP7, IL13, IL7R, KRT13, KRT15, KRT5, KRT6A, LCN2, LTF, MGP, MSLN, MSMB, MUC5AC, MUC5B, NAPSA, PTPRC, RGCC, RNASE1, S100A2, SCGB1A1, SCGB3A1, SCGB3A2, SERPINB3, SFTPC, SPARCL1, TAGLN, TFF3, TIMP1
